Paper: PMC9908336
Source: Rummagene, which extracts columns of genes from supplementary tables. Genes are given as human symbols even where the study used another organism, and not in the table's order.

Column: DM2023-7418365.pdf-2-Names; DM2023-7418365.pdf-3-Names
Genes (6): MYSM1, MYBBP1A, MYPOP, MYB, MYBL1, MYBL2
